Gene lists read by software from the paper's tables and supplementary files (Rummagene). Names were converted to human gene symbols, whatever the organism studied; row order is not kept.

Genes (5): BMAL1 NR1H4 OSBPL3 OSBPL5 SIRT1
Column: fendo-10-00483.nxml--Factor
Caption: stages of the disease. The overview of factors associated with PC are presented in **Table 2**  Oxysterol-circadian factors influencing PC developmentCholesterol, 5α,6α-epoxide, and lanosterolOSBPL5OSBPL3LXRFXRBMAL1SIRT1

Paper: PMC6653998
